Source: Rummagene, which extracts columns of genes from supplementary tables. Genes are given as human symbols even where the study used another organism, and not in the table's order.

Genes (39): INS-IGF2, ADGRA1, FCN2, GNA14, ADAMTS13, CCL14, HEMGN, NDNF, AGBL4, COLEC10, NXF3, BMP10, ID2, DSCAM, SLC17A8, NPY1R, ALLC, FREM2, BCO2, IGFBP3, CYP26A1, KANK4, PPBP, NDST3, LYPD2, DNASE1L3, LGI1, COL25A1, PZP, CHRM2, COL6A6, SLITRK6, SYT10, NPAP1, SYT9, TMEM132C, MRO, GPM6A, C14orf180
Column: mmc8.csv--GENE
Caption: Multimedia component 8

Genes (183): SKAP1, GP6, MTUS2, ANKRD55, GRM8, PCSK2, ATP13A4, FAM163B, PROK2, SLC16A4, ALAS2, NDST3, WDR72, HEMGN, ID1, TSLP, PRIMA1, UPK1B, KCNH7, PMP2, PHACTR3, IL13RA2, BCO2, BACH2, TMPRSS2, MEGF10, NAAA, IL33R, PF4, ALLC, BMP10, PVALB, DTX1, ABLIM3, CXCR1, BMPER, CLEC1B, MUCL3, HAMP, BRINP2, XG, C14orf180, SLC17A8, VIPR1, CYP26A1, KANK4, AMHR2, EGR1, SPSB4, FOLR3, CLEC4G, RXFP1, TH, CNTN3, TMEM132C, RPS6KA6, COL6A6, CXCL14, RD3L, MPIG6B, SLC19A3, DSCAM, GNA14, HMGCLL1, FOXD3, COL25A1, WNT11, AQP3, CLEC4M, RTL5, TMEM45A, NPAP1, RET, LY6E, TEX26, MRO, ADAMTS13, FCN3, SLC7A4, PCDH9, SLC27A6, ZC2HC1C, CBLN2, IER2, C5orf52, SYTL5, GPM6A, KCNK17, IGFBP3, EPCIP, CRHBP, FAM229B, RFPL1, SLC5A7, DYNLT5, POU6F2, PAK5, OPN4, AGBL4, NXF3, CCL23, LYPD2, CMTM5, MAG, TCEAL2, LYVE1, NPAS4, SLC3A1, NRXN1, PHLDA1, LRAT, LIFR, RBP7, ADRA2B, CHRM2, CCL14, MYOT, DNASE1L3, ATAD3C, PHGDH, SYT10, ECRG4, ARK2C, ADGRA1, STAB2, NPY1R, AOC1, GDF2, CALN1, SLAIN1, ID2, RIPOR3, PDE2A, DIRAS3, CCR9, FREM2, NRG1, LGI1, COLEC10, STEAP4, NDNF, SLC4A1, VMO1, CCN6, KCNJ15, NTF3, SLITRK2, NUDT10, FGF23, ITLN1, PLIN2, MS4A3, GASK1A, INS-IGF2, KCNN2, BRINP1, TFPI2, TNFSF11, FAM180A, SYT9, FCN2, TBX20, DHRS7C, SERTAD1, CBFA2T3, OXT, FBXO15, CD1D, PPBP, CLRN3, CDH19, KCNMA1, PZP, SCN11A, RIC3, GPR83, FOS, PLP1, FOXP2, CCDC42, SLITRK6, LRRC19, CDHR2
Column: mmc7.csv--gene
Caption: Multimedia component 7

Paper: PMC8564567
